Paper: PMC11981194
Gene lists read by software from the paper's tables and supplementary files (Rummagene). Names were converted to human gene symbols, whatever the organism studied; row order is not kept.

Column: pgen.1011653.s014.xlsx-S1_Table-Unnamed_6
Genes (8): GLYAT SERPINA1 FLVCR2 FBN2 GLS GCA GGCT GAA
